Paper: PMC4671484
Source: Rummagene, which extracts columns of genes from supplementary tables. Genes are given as human symbols even where the study used another organism, and not in the table's order.

Column: main.nxml--Gene_Name
Caption: and, in some instances, regulate the expression of their target mRNAs 12, 16, 17 (**Table 1**)  Examples of Metabolic Enzymes Identified as RBPs in the RNA Interactome StudiesADKALDH18A1ALDH6A1ALDOAASS1CCBL2CSDUTENO1FASNFDPSGOT2HADHBHK2HSD17B10LTA4HMDH2NME1NQO1PKM2PPP1CCSUCLG1TPI1
Genes (23): ADK, ALDH18A1, ALDH6A1, ALDOA, ASS1, CS, DUT, ENO1, FASN, FDPS, GOT2, HADHB, HK2, HSD17B10, KYAT3, LTA4H, MDH2, NME1, NQO1, PKM, PPP1CC, SUCLG1, TPI1
